Paper: PMC11825938
Source: Rummagene, which extracts columns of genes from supplementary tables. Genes are given as human symbols even where the study used another organism, and not in the table's order.

Column: 41598_2025_89128_MOESM1_ESM.xls-Supplementary_table_1-Table_S1_Changes_in_the_Expression_of_Disulfidptosis-Related_Genes_in_GEO_Datasets
Genes (7): CD2AP MYH10 NDUFS1 NUBPL PDLIM1 RPN1 SLC7A11

Column: 41598_2025_89128_MOESM1_ESM.xls-Supplementary_table_8-Table_S8_Hub_Disulfidptosis-Related_DEG_regulated_by_TF
Genes (6): ATF4 FOXI1 HNF1A JUND PPARA YY1
